Gene lists read by software from the paper's tables and supplementary files (Rummagene). Names were converted to human gene symbols, whatever the organism studied; row order is not kept.

Genes (568): AATF ABL1 ACAA2 ACKR3 ACVR1 ACVR1B ADORA1 AEN AGT AGTR2 AIFM1 AKT1 ANXA6 APAF1 APPL1 AR ARHGEF2 ARL6IP5 ARMC10 ARRB2 ASAH2 ATF3 ATF4 ATM ATP2A1 ATP2A3 ATP5IF1 AVP BAD BAG3 BAG5 BAG6 BAK1 BAX BBC3 BCAP31 BCL10 BCL2 BCL2A1 BCL2L1 BCL2L10 BCL2L11 BCL2L12 BCL2L14 BCL2L2 BCL3 BCLAF1 BDKRB2 BDNF BECN1 BID BIK BIRC6 BLOC1S2 BMF BMP4 BMP5 BMPR1B BNIP3 BNIP3L BOK BRCA1 BRCA2 BRSK2 BTK CAAP1 CASP1 CASP10 CASP12 CASP2 CASP3 CASP4 CASP5 CASP8 CASP8AP2 CASP9 CAV1 CCAR2 CCK CD14 CD24 CD27 CD28 CD38 CD3E CD44 CD5 CD70 CD74 CDIP1 CDKN1A CDKN2D CEBPB CFLAR CHAC1 CHCHD10 CHEK2 CIB1 CIDEB CLU COA8 COL2A1 CRADD CREB3 CREB3L1 CRH CRIP1 CSF2 CSNK2A1 CSNK2A2 CTH CTNNA1 CTSC CTTN CUL1 CUL2 CUL3 CUL4A CUL5 CX3CL1 CX3CR1 CXCL12 CYLD CYP1B1 DAB2IP DAP DAP3 DAPK1 DAPK2 DAPK3 DAPL1 DAXX DBH DCC DDIAS DDIT3 DDIT4 DDX3X DDX47 DDX5 DEDD DEDD2 DELE1 DEPTOR DIABLO DIDO1 DNAJA1 DNAJC10 DNM1L DPF2 DYRK2 E2F1 E2F2 EDA2R EIF2AK3 ELL3 ENO1 EP300 EPHA2 EPO ERBB3 ERCC6 ERN1 ERN2 ERO1A ERP29 EYA1 EYA2 EYA3 EYA4 FADD FAF1 FAIM FAIM2 FAM162A FAS FASLG FASTK FBH1 FBXW7 FEM1B FGA FGB FGF10 FGFR1 FGFR3 FGG FHIT FIGNL1 FIS1 FNIP2 FSTL1 FXN FYN FZD9 G0S2 GABARAP GATA1 GATA4 GCLM GDNF GFRAL GGCT GHITM GNAI2 GNAI3 GPER1 GPX1 GRINA GSDME GSK3A GSK3B GSKIP GSTP1 GZMB HDAC1 HERPUD1 HGF HIC1 HIF1A HINT1 HIP1 HIP1R HIPK1 HIPK2 HMGB2 HMOX1 HNRNPK HRAS HRK HSPA1A HSPA1B HSPB1 HTRA2 HTT HYAL2 HYOU1 ICAM1 IFI16 IFI27 IFI27L1 IFI27L2 IFI6 IFNB1 IFNG IGF1 IKBKE IL12A IL19 IL1A IL1B IL2 IL20RA IL33 IL4 IL6R IL7 INCA1 ING2 ING5 INHBA INHBB INS ITGA6 ITGAM ITGAV ITM2C ITPR1 ITPRIP IVNS1ABP JAK2 JMY JUN KDM1A KITLG KRT18 KRT8 LCK LGALS12 LGALS3 LRRK2 LTBR LY96 MADD MAEL MAGEA3 MAP2K5 MAP3K5 MAPK7 MAPK8 MAPK8IP1 MAPK8IP2 MAPK9 MARCHF7 MAZ MCL1 MDM2 MELK MFF MIF MKNK2 MLH1 MLLT11 MMP9 MNT MOAP1 MPV17L MSH2 MSH6 MSX1 MUC1 MUL1 MYBBP1A NACC2 NANOS3 NBN NCK1 NCK2 NDUFA13 NDUFS3 NFATC4 NFE2L2 NGF NGFR NHERF1 NKX3-1 NLE1 NME5 NMT1 NOC2L NOG NOL3 NONO NOS3 NOX1 NR4A2 NUPR1 OPA1 P2RX4 P2RX7 P4HB PAK2 PAK5 PARK7 PARP1 PARP2 PAWR PCGF2 PDCD10 PDCD5 PDCD6 PDIA3 PDK1 PDK2 PDPK1 PDX1 PEA15 PELI3 PERP PF4 PHIP PHLDA3 PIAS4 PIDD1 PIH1D1 PIK3R1 PINK1 PLAGL2 PLAUR PLEKHF1 PLSCR3 PMAIP1 PML POLB POU4F1 POU4F2 PPARD PPIA PPIF PPM1F PPP1CA PPP1R13B PPP1R15A PPP2R1B PPP3CC PPP3R1 PRDX2 PRELID1 PRKCA PRKCD PRKDC PRKN PRKRA PRODH PSEN1 PSMD10 PSME3 PTEN PTGIS PTH PTPMT1 PTPN1 PTPN2 PTPRC PTTG1IP PYCARD QARS1 RACK1 RAF1 RB1 RB1CC1 RBCK1 RELA RET RFFL RHOT1 RHOT2 RIPK1 RIPK3 RNF183 RNF186 RNF34 RNF41 RPL11 RPL26 RPS27L RPS3 RPS6KB1 RPS7 RRP8 RTKN2 RTL10 S100A8 S100A9 SCG2 SCN2A SCRT2 SELENOK SELENOS SENP1 SEPTIN4 SERINC3 SERPINE1 SFN SFPQ SFRP1 SFRP2 SGMS1 SGPL1 SGPP1 SH3RF1 SHH SHISA5 SIAH1 SIAH2 SIRT1 SIVA1 SKIL SLC25A5 SLC35F6 SMAD3 SNAI1 SNAI2 SNW1 SOD1 SOD2 SORT1 SP100 SRC SRPX SST SSTR3 STK11 STK24 STK25 STK3 STK4 STRADB STX4 STYXL1 SYVN1 TAF9 TAF9B TCF7L2 TERT TFDP1 TFDP2 TFPT TGFB1 TGFB2 TGFBR1 THBS1 TICAM1 TICAM2 TIMM50 TIMP3 TLR3 TLR4 TM2D1 TMBIM1 TMBIM6 TMC8 TMEM102 TMEM109 TMEM117 TMEM14A TMEM161A TNF TNFAIP3 TNFRSF10A TNFRSF10B TNFRSF10C TNFRSF12A TNFRSF1A TNFRSF1B TNFRSF25 TNFSF10 TNFSF12 TOPORS TP53 TP53BP2 TP63 TP73 TPD52L1 TPT1 TRADD TRAF1 TRAF2 TRAF7 TRAP1 TRIAP1 TRIB3 TRIM32 TRIM39 TXNDC12 TYROBP UACA UBB UBE2K UBE4B UBQLN1 UMOD UNC5B URI1 USP28 USP47 VDAC2 VNN1 WDR35 WNT4 WWOX XBP1 YAP1 YBX3 YWHAB YWHAE YWHAG YWHAH YWHAQ YWHAZ ZC3HC1 ZDHHC3 ZMYND11 ZNF205 ZNF385A ZNF385B ZNF622 ZSWIM2
Column: JCMM-29-e70255-s003.xlsx-Table_S1-Table_S1_List_of_18_patterns_of_PCD_and_key_regulatory_genes

Genes (51): AIM2 BAK1 BAX CASP1 CASP3 CASP4 CASP5 CASP6 CASP8 CASP9 CHMP2A CHMP2B CHMP3 CHMP4A CHMP4B CHMP4C CHMP6 CHMP7 CYCS ELANE GPX4 GSDMA GSDMB GSDMC GSDMD GSDME GZMB HMGB1 IL18 IL1A IL1B IL6 IRF1 IRF2 NLRC4 NLRP1 NLRP2 NLRP3 NLRP6 NLRP7 NOD1 NOD2 PJVK PLCG1 PRKACA PYCARD SCAF11 TIRAP TNF TP53 TP63
Column: JCMM-29-e70255-s003.xlsx-Table_S1-Unnamed_1

Genes (87): ABCC1 ACACA ACO1 ACSF2 ACSL1 ACSL3 ACSL4 ACSL5 ACSL6 AIFM2 AKR1C1 AKR1C2 AKR1C3 ALOX12 ALOX15 ALOX5 ATG5 ATG7 ATP5MC3 BACH1 CARS1 CBS CD44 CHAC1 CISD1 CP CRYAB CS CYBB DPP4 EMC2 FADS2 FANCD2 FDFT1 FTH1 FTL FTMT G6PD GCLC GCLM GLS2 GOT1 GPX4 GSS HMGCR HMOX1 HSBP1 HSPB1 IREB2 KEAP1 LPCAT3 MAP1LC3A MAP1LC3B MAP1LC3C MT1G NCOA4 NFE2L2 NFS1 NOX1 NQO1 OTUB1 PCBP1 PCBP2 PEBP1 PGD PHKG2 PRNP PROM2 PTGS2 RPL8 SAT1 SAT2 SLC11A2 SLC1A5 SLC39A14 SLC39A8 SLC3A2 SLC40A1 SLC7A11 SQLE STEAP3 TF TFRC TP53 VDAC2 VDAC3 ZEB1
Column: JCMM-29-e70255-s003.xlsx-Table_S1-Unnamed_2

Genes (365): ABL1 ABL2 ACER2 ADRA1A ADRB2 AKT1 AMBRA1 ATF6 ATG101 ATG13 ATG14 ATG2A ATG2B ATG5 ATG7 ATM ATP13A2 ATP6V0A1 ATP6V0A2 ATP6V0B ATP6V0C ATP6V0D1 ATP6V0D2 ATP6V0E1 ATP6V0E2 ATP6V1A ATP6V1B1 ATP6V1B2 ATP6V1C1 ATP6V1C2 ATP6V1D ATP6V1E1 ATP6V1E2 ATP6V1G1 ATP6V1G2 ATP6V1H AUP1 BAD BAG3 BCL2 BCL2L11 BECN1 BMF BNIP3 BNIP3L BOK C9orf72 CALCOCO2 CAMKK2 CAPN1 CAPNS1 CASP1 CASP3 CDC37 CDK5 CDK5R1 CHMP4A CHMP4B CISD2 CLEC16A CLN3 CLU CPTP CSNK2A2 CTSA CTTN DAP DAPK1 DAPK2 DAPK3 DAPL1 DCN DDIT3 DDRGK1 DEPDC5 DEPP1 DHRSX DNM1L DRAM1 DRAM2 EEF1A1 EEF1A2 EIF2AK4 EIF4G1 EIF4G2 ELAPOR1 EP300 EPM2A ERCC4 ERN1 EXOC1 EXOC4 EXOC7 EXOC8 FBXL2 FBXO7 FBXW7 FEZ1 FEZ2 FLCN FOXK1 FOXK2 FOXO1 FOXO3 FTH1 FTL FYCO1 FZD5 GAPDH GATA4 GBA1 GFAP GNAI3 GOLGA2 GPR137 GPR137B GPSM1 GSK3A GSK3B HAX1 HDAC6 HERC1 HGF HIF1A HMGB1 HMOX1 HSP90AA1 HSPA8 HSPB1 HSPB8 HTR2B HTRA2 HTT HUWE1 IFI16 IFNG IKBKG IL10 IL10RA IL4 IRGM ITPR1 KAT5 KAT8 KDM4A KDR KEAP1 KIF25 KLHL22 KLHL3 LACRT LAMP1 LAMP2 LAMP3 LAMTOR1 LAMTOR2 LAMTOR3 LAMTOR4 LAMTOR5 LARP1 LEP LEPR LGALS8 LRRK2 LRSAM1 LZTS1 MAP1LC3A MAP1LC3B MAP1LC3C MAP3K7 MAPK15 MAPK3 MAPK8 MAPT MCL1 MEFV MET MFN2 MFSD8 MID2 MLST8 MT3 MTCL1 MTCL2 MTCL3 MTDH MTM1 MTMR3 MTMR4 MTMR8 MTMR9 MTOR NCOA4 NEDD4 NLRP6 NOD1 NOD2 NPC1 NPRL2 NRBP2 NUPR1 OPTN ORMDL3 OSBPL7 PAFAH1B2 PARK7 PHB2 PHF23 PIK3C2A PIK3C3 PIK3CA PIK3CB PIK3R2 PIM2 PINK1 PIP4K2A PIP4K2B PIP4K2C PJVK PLEKHF1 PLK2 PLK3 POLDIP2 PRKAA1 PRKAA2 PRKAB1 PRKAB2 PRKACA PRKAG1 PRKAG2 PRKAG3 PRKD1 PRKN PSAP PTPN22 PYCARD QSOX1 RAB39B RAB3GAP1 RAB3GAP2 RAB7A RAB8A RALB RASIP1 RB1CC1 RETREG1 RETREG3 RHEB RIPK2 RMC1 RNF152 RNF41 RNF5 ROCK1 RPTOR RRAGA RRAGB RRAGC RRAGD RUBCN RUFY4 SCFD1 SCOC SEC22B SESN1 SESN2 SESN3 SH3BP4 SH3GLB1 SIRT1 SIRT2 SLC38A9 SMCR8 SMG1 SNCA SNRNP70 SNX32 SNX5 SNX6 SPTLC1 SPTLC2 SQSTM1 SREBF1 SREBF2 STAT3 STBD1 STING1 STK11 STUB1 SUPT5H SVIP SYNPO2 TAB2 TAB3 TBC1D14 TBC1D25 TBK1 TEX264 TFEB TICAM1 TIGAR TLK2 TMEM150A TMEM150B TMEM150C TMEM39A TMEM39B TMEM59 TOMM7 TP53 TP53INP1 TP53INP2 TPCN1 TPCN2 TREM2 TRIB3 TRIM13 TRIM14 TRIM21 TRIM22 TRIM27 TRIM34 TRIM38 TRIM5 TRIM6 TRIM65 TRIM68 TRIM8 TRIML1 TRIML2 TSC1 TSC2 TSPO UBA5 UBQLN1 UBQLN2 UBQLN4 UCHL1 UFC1 UFL1 UFM1 ULK1 USP10 USP13 USP30 USP33 USP36 UVRAG VDAC1 VPS13C VPS13D VPS26A VPS26B VPS35 WAC WASHC1 WDFY3 WDR24 WDR41 WDR6 WDR81 WIPI2 ZC3H12A ZKSCAN3 ZMPSTE24
Column: JCMM-29-e70255-s003.xlsx-Table_S1-Unnamed_3

Genes (94): AIFM1 ALOX15 BAX BCL2 BID BIRC2 BIRC3 CAMK2B CAPN1 CAPN2 CASP1 CASP8 CFLAR CHMP1A CHMP2A CHMP2B CHMP4A CHMP4B CHMP4C CHMP5 CHMP6 CHMP7 CYBB CYLD DNM1L EIF2AK2 FADD FAF1 FAS FASLG FTH1 FTL GLUD1 GLUD2 HMGB1 HSP90AA1 IFNAR1 IFNAR2 IFNB1 IFNG IFNGR1 IFNGR2 IL1A IL1B IL33 IRF9 JAK1 JAK2 JAK3 MAPK8 MLKL NLRP3 PARP1 PGAM5 PLA2G4A PPIA PPID PYCARD RBCK1 RIPK1 RIPK3 RNF31 SHARPIN SMPD1 SPATA2 SQSTM1 STAT1 STAT2 STAT3 STAT4 STAT5A STAT5B STAT6 TICAM1 TLR3 TLR4 TNF TNFAIP3 TNFRSF10A TNFRSF10B TNFRSF1A TNFSF10 TRADD TRAF2 TRAF5 TRPM7 TYK2 USP21 VDAC1 VDAC2 VDAC3 VPS4A XIAP ZBP1
Column: JCMM-29-e70255-s003.xlsx-Table_S1-Unnamed_4

Genes (19): ATP7A ATP7B CDKN2A DBT DLAT DLD DLST FDX1 GCSH GLS LIAS LIPT1 LIPT2 MTF1 NFE2L2 NLRP3 PDHA1 PDHB SLC31A1
Column: JCMM-29-e70255-s003.xlsx-Table_S1-Unnamed_5

Genes (6): ADPRS AIFM1 HSPA1A MIF OGG1 RNF146
Column: JCMM-29-e70255-s003.xlsx-Table_S1-Unnamed_6

Genes (12): ATG5 ATG7 BECN1 CDC42 CDH1 CTNNA1 CYBB MYH14 RHOA RNF146 RUBCN UVRAG
Column: JCMM-29-e70255-s003.xlsx-Table_S1-Unnamed_7

Genes (7): CAMP ELANE MIA MMP1 MPO PADI4 SLC8A1
Column: JCMM-29-e70255-s003.xlsx-Table_S1-Unnamed_8

Genes (219): ABCA2 ABCB9 ACP2 ACP5 ADGRE2 AGA AP1B1 AP1G1 AP1M1 AP1M2 AP1S1 AP1S2 AP1S3 AP3B1 AP3B2 AP3D1 AP3M1 AP3M2 AP3S1 AP3S2 AP4B1 AP4E1 AP4M1 AP4S1 ARF1 ARL8B ARSA ARSB ARSG ASAH1 ATP10B ATP13A2 ATP6AP1 ATP6V0A1 ATP6V0A2 ATP6V0A4 ATP6V0B ATP6V0C ATP6V0D1 ATP6V0D2 ATP6V1H BLK BLOC1S1 BLOC1S2 BORCS5 BORCS6 BTK CBL CD164 CD300A CD63 CD68 CD84 CHGA CLN3 CLN5 CLNK CLTA CLTB CLTC CLTCL1 CLU CPLX2 CTNS CTSA CTSB CTSC CTSD CTSE CTSF CTSG CTSH CTSK CTSL CTSO CTSS CTSV CTSW CTSZ DEF8 DNASE2 DNASE2B ENTPD4 FER FERRY3 FES FGR FLCN FOXF1 FTH1 FTL FUCA1 GAA GAB2 GALC GALNS GATA2 GBA1 GCC2 GGA1 GGA2 GGA3 GLA GLB1 GM2A GNPTAB GNPTG GNS GUSB HDAC6 HEXA HEXB HGS HGSNAT HMOX1 HPS6 HSPA8 HYAL1 IDS IDUA IGF2R IL13 IL13RA2 IL4 IL4R KIF1B KIT KXD1 LAMP1 LAMP2 LAMP3 LAMTOR1 LAPTM4A LAPTM4B LAPTM5 LAT LAT2 LGALS9 LGMN LIPA LRRK2 LYN M6PR MAN2B1 MANBA MAP1LC3A MAP6 MCOLN1 MFSD8 MILR1 MRGPRX2 MT3 MYH9 NAGA NAGLU NAGPA NAPSA NCOA4 NDEL1 NEDD4 NEU1 NPC1 NPC2 NR4A3 PDPK1 PIK3C3 PIK3CD PIK3CG PIP4K2A PIP4K2B PIP4P1 PLA2G15 PLA2G3 PLEKHM1 PLEKHM2 PPT1 PPT2 PSAP PSAPL1 PTGDR PTGDS RAB34 RAB3A RAB7A RAC2 RUBCNL S100A13 SCARB2 SGSH SLC11A1 SLC11A2 SLC17A5 SMPD1 SNAP23 SNAPIN SNX16 SNX4 SORL1 SORT1 SPAG9 SPHK2 SQSTM1 STXBP1 STXBP2 SUMF1 SYK SYTL4 TCIRG1 TFEB TMEM106B TPP1 TSLIG3A UNC13D VAMP7 VAMP8 VPS33A VPS33B VPS4A ZFYVE16
Column: JCMM-29-e70255-s003.xlsx-Table_S1-Unnamed_9

Genes (6): CA9 CHUK IKBKB IKBKG NFKB1 RELA
Column: JCMM-29-e70255-s003.xlsx-Table_S1-Unnamed_10

Genes (23): AGER CDK6 CSF3 CTSG CXCL1 CXCL8 ELANE GSDMD HMGB1 MMP9 MPO MYD88 NOX1 NOX3 NOX4 PADI4 PLA2G7 PRKCA PRKCB PRKCZ PRTN3 TGFB1 TLR2
Column: JCMM-29-e70255-s003.xlsx-Table_S1-Unnamed_12

Genes (34): ATG5 BAX CALR CASP1 CASP8 CD4 CD8A CD8B CXCR3 EIF2AK3 ENTPD1 FOXP3 HMGB1 HSP90AA1 IFNA1 IFNB1 IFNG IFNGR1 IL10 IL17A IL17RA IL1B IL1R1 IL6 LY96 MYD88 NLRP3 NT5E P2RX7 PDIA3 PIK3CA PRF1 TLR4 TNF
Column: JCMM-29-e70255-s003.xlsx-Table_S1-Unnamed_13

Genes (321): ABHD2 ABHD4 ABL1 ADCY10 AFP AKT1 AKT2 AKT3 ANGPTL2 ANGPTL4 ANKRD13C ANXA5 APOBEC3G AR ARHGEF7 ATF4 BAD BAG1 BAK1 BAX BCAR1 BCL2 BCL2L1 BCL2L11 BCL2L15 BDNF BID BIRC3 BIRC5 BMF BMP6 BNIP3 BNIP3L BRAF BRCA2 BRMS1 BSG BST2 CALR CASP10 CASP3 CASP6 CASP8 CASP9 CAV1 CBL CCAR2 CCDC178 CCN1 CCN2 CCN6 CCND1 CCR7 CD151 CD24 CD36 CD44 CD63 CDCP1 CDH1 CDH2 CDH3 CDK11A CDK11B CDKN1A CDKN1B CDKN2A CDKN3 CEACAM1 CEACAM3 CEACAM5 CEACAM6 CEBPB CEMIP CFLAR CHEK2 CLDN1 CLU COL13A1 COL4A2 CPEB2 CPT1A CRYAB CSNK2A1 CSPG4 CTNNB1 CTNND1 CTTN CXCL12 CXCL8 CXCR4 CYCS DAP3 DAPK1 DAPK2 DOCK1 E2F1 EDA2R EDIL3 EEF1A1 EEF2K EGF EGFR EIF2AK3 ELANE ELK1 EPHA2 EPHB6 ERBB2 ETV4 EZH2 FADD FAS FASLG FASN FGF2 FN1 GDF2 GLI2 GLO1 GLUD1 GRHL2 HAVCR2 HGF HIF1A HK2 HMCN1 HMGA1 HMOX1 HRAS HRC HSP90B1 HTRA1 IFI27 IGF1 IGF1R IL17A IL1RAP IL6 ILK INHBB IQGAP1 ITGA2 ITGA3 ITGA4 ITGA5 ITGA6 ITGA8 ITGAV ITGB1 ITGB3 ITGB4 ITPRIP KDM3A KDR KL KLF12 KRAS LAMA3 LAMB3 LAMC2 LATS1 LGALS1 LGALS3 LMO3 LPAR1 LRP1 LTB4R2 LTF MAP2K1 MAPK1 MAPK11 MAPK3 MAPK8 MAVS MCL1 MDM2 MEGF11 MET MGAT5 MMP11 MMP13 MMP2 MMP9 MNX1 MSLN MTA1 MTDH MTOR MUC1 MYBBP1A MYC MYH9 MYO5A NAT1 NFE2L2 NOTCH1 NOTCH3 NOX4 NQO1 NRAS NTF3 NTRK1 NTRK2 OLFM3 PAK1 PAK2 PAK3 PAK4 PARP1 PBK PDCD4 PDGFB PDGFRB PDK4 PHLDA2 PIK3CA PIK3CB PIK3CG PIK3R1 PIK3R2 PIK3R3 PIN1 PLAT PLAU PLAUR PLG PLK1 PPARG PPP1R13B PPP2CA PPP2R1A PPP2R2A PPP2R2D PPP2R5A PRDX4 PRKACA PRKCA PRKCI PRKCQ PRP4K PTEN PTGS2 PTHLH PTK2 PTK2B PTK6 PTPN1 PTPN11 PTRH2 PYCARD RAC1 RAD9A RAF1 RANBP9 RB1 RBL2 RELA RHOA RHOB RHOG RIPK1 ROCK1 RPS6KB1 S100A4 SATB1 SDCBP SEMA7A SERPINA1 SESN1 SESN2 SESN3 SFN SHC1 SIK1 SIK2 SIRPA SIRT1 SIRT3 SKP2 SLC2A1 SMAD4 SNAI2 SOD2 SP1 SPIB SPINK1 SRC STAT3 STK11 TCF7L2 TGFB1 THBS1 TIMP1 TLE1 TLE5 TLN1 TLR3 TNFRSF10B TNFRSF12A TNFRSF1A TNFSF10 TP53 TPM1 TRAF2 TRIM31 TSG101 TUBB3 TWIST1 UBE2C VEGFA VPS37A VTN XIAP YAP1 YWHAZ ZBTB7A ZEB1 ZEB2 ZNF304 ZNF32
Column: JCMM-29-e70255-s003.xlsx-Table_S1-Unnamed_14

Genes (65): ADGRG1 AKT1 ATF6 ATP23 CAMK2B CASP3 CASP4 CASP7 CASP9 CCR4 CDK4 CDKN3 CFD CSF1 CTDSP2 DDIT3 DSTYK EIF2S1 ERN1 G6PC2 GPR15 GPR153 HACD2 HSPA5 HSPB8 IGF1R INSRR ITPR3 LCK LPAR1 MAP2K2 MAPK1 MAPK14 MAPK8 MARK4 MCU MKNK2 MYLK NFKB1 NT5C PDCD5 PDCD6IP PEBP1 PHB1 PI4KB PLPP2 PPP3CA PRAG1 PRKACG PRKAG3 RGR RNF181 RYR1 RYR2 SSTR3 SSTR5 TAAR5 TAAR9 TNFRSF19 TNK2 TP53 UBE2U UQCRC1 USP10 XBP1
Column: JCMM-29-e70255-s003.xlsx-Table_S1-Unnamed_15

Genes (7): ARF6 CSNK2A1 GIT1 MET MTOR PFKFB3 RAC1
Column: JCMM-29-e70255-s003.xlsx-Table_S1-Unnamed_16

Genes (23): AR AURKA CTNNA1 CTTN CXCL8 DIAPH1 EZR FOXO1 GZMB KIF2C LPAR2 MAP1LC3A MCOLN1 MRTFA MTOR MTUS2 PCK2 PIKFYVE PTK2 RHOA ROCK1 TNFSF10 TP53
Column: JCMM-29-e70255-s003.xlsx-Table_S1-Unnamed_17

Genes (524): ABCC2 ABCC8 ABHD16A ACAP1 ACOT7 ACSL3 ACTA1 ACTG1 ADAM10 ADGRV1 ADM ADM2 ADRB1 ADRB2 AFDN AGER AGMAT AGPS AKAP12 ALDH2 ALDOA ALG3 ALOX12B ALOX15 ALYREF ANGPTL4 ANLN AQP3 AQP7 ARF6 ARHGEF6 ARRB1 ASPM ATF4 ATG5 ATP8A2 AURKA AZGP1 B3GNT3 BAK1 BARX1 BARX2 BCAR3 BEX5 BHLHA15 BIRC3 BIRC5 BMAL1 BMAL2 BMP5 BTG2 BTK C1QBP C1QTNF6 C1QTNF9 C4BPA C5AR1 C6 C6orf62 C7 CA9 CAPG CASP1 CASP6 CASP9 CASZ1 CAT CAV1 CBFA2T3 CCDC85B CCL20 CCL26 CCNA2 CCNB1 CCNB2 CCR2 CCT6A CD160 CD19 CD1D CD200R1 CD276 CD28 CD300LG CD3D CD40LG CD69 CD70 CD74 CD79A CD79B CD96 CDCA8 CDH2 CDH4 CDK5R1 CDKN1A CDKN3 CHAC1 CHIT1 CHMP2A CHMP6 CHRDL1 CHST15 CIITA CISD1 CLDN1 CLEC7A CLIC6 CNGA3 COA6 COL1A1 COQ8A COX14 CPAMD8 CPS1 CR2 CRYL1 CSF2RB CTSL CX3CL1 CX3CR1 CXCL2 CYCS CYP24A1 CYP4B1 DARS2 DCBLD2 DCN DDIT4 DEFB1 DEPDC7 DKK1 DLGAP5 DMAP1 DNAH12 DNAI2 DNER DOCK4 DOP1A DPP4 DRAM1 DUOX1 DVL3 DYNC1I2 EDA2R EDN3 EEF1A1 EFNB2 EIF2S1 ELF4 ELOVL7 EMC2 ENTPD2 ENY2 EPC1 EPGN EPHX1 EREG ETHE1 FADD FADS3 FANCD2 FBN2 FGF11 FGF2 FHL2 FLT1 FLT3 FOSL1 FSCN1 FSIP2 FURIN FYN GADD45A GALNT13 GALR2 GAPDH GBP1 GCLC GCSAML GDF10 GDF15 GFM1 GFRA1 GFRA3 GIP GJB2 GJB3 GJC1 GLS2 GNAI3 GNMT GNPNAT1 GOLM1 GPC3 GPI GPX2 GPX3 GREM1 GUCA2A H2AX H2BC9 HAS3 HAVCR1 HCFC2 HEMGN HERPUD1 HGF HLA-DOB HLA-DQA2 HLF HMGA1 HMGA2 HMGB1 HMMR HMOX1 HNRNPA2B1 HNRNPC HOXC8 HSP90AA1 HSPD1 HTR1B HTR3A HVCN1 IDH1 IFNAR2 IGF2BP1 IGF2BP2 IGF2BP3 IGFBP1 IL11 IL17RA IL1A IL1R2 IL20RB IL22RA1 IL32 IL33 IL5RA IL6ST IL7R INHA INPP5J INSL4 IRF1 IRS1 IRX2 ISCU ITGA5 ITGA6 ITGA8 ITGAL ITGB1 ITGB4 ITPR1 KCNQ3 KHDRBS2 KIF15 KIF20A KIF2C KIF4A KLF10 KLK11 KLK6 KRAS KRT18 KRT6A KRT8 KRT81 KYNU LAMB1 LAMB3 LAMP3 LARGE2 LATS2 LCN1 LDHA LGR4 LGR5 LIFR LIMS2 LMO3 LOX LOXL2 LRIG1 LTA MACROH2A2 MAL MAP3K8 MAPT MCOLN2 MED6 MEP1A METTL3 MFAP4 MFNG MIF MKI67 MMP12 MMP14 MOV10 MRPL3 MRPL44 MS4A15 MS4A7 MSX1 MT1A MT2A MTDH MUC16 MXD1 MYBL2 MYBPH MYOZ1 NAALADL2 NAPSA NBN NCKAP5 NCOA4 NDUFS2 NELL2 NFE2 NGEF NLRC4 NLRP1 NLRP2 NLRP5 NLRP7 NMI NMUR1 NOD1 NOS1 NOX1 NR2F2 NR4A2 NRAS NRG2 NSDHL NSUN4 NT5E NUSAP1 OAS3 PABPC1 PAK1 PANX1 PARP1 PARP15 PCDH7 PDX1 PEBP1 PEBP4 PFKP PGD PGLYRP1 PHC2 PHKG2 PIK3CB PIK3CG PIK3R5 PIM2 PKIB PKM PKP2 PLAT PLAUR PLCG1 PLEK2 PLIN3 PLK1 PLK2 PLK3 PLOD2 PMAIP1 PMEPA1 POSTN PPARG PPP1R13B PRDX6 PRKDC PRLR PRSS3 PSAT1 PSEN1 PSG1 PSMD14 PTCH1 PTGES PTK2B PTPN6 PTPRC PTPRH PTPRO PTTG1 PYCARD PYGB QRFP RAC1 RBBP7 RCOR1 RELA RELB RFXAP RGS20 RHCG RHOQ RIPK2 RNF144B ROBO3 RRM2 RRM2B RUBCNL S100P S1PR1 SACK1A SCG2 SCO1 SELENBP1 SELENOK SEMA7A SERPINB6 SERPIND1 SERPINE1 SET SFTPC SFTPD SGO1 SH2D5 SHC1 SHC3 SKAP2 SLAMF1 SLC11A1 SLC11A2 SLC15A1 SLC1A5 SLC25A38 SLC2A1 SLC31A2 SLC39A11 SLC3A2 SLC46A3 SLC6A4 SLC7A5 SMAD6 SMAGP SMARCAL1 SMUG1 SOD3 SORT1 SP110 SPHK1 SPIB SPN SPOCK1 SPP1 SSR4 ST13 STAP1 STRN4 STX19 SULT2B1 SYK TCEA3 TCN1 TERT TESC TFAM TFDP1 TFRC TGIF1 TIMP1 TLE1 TLE2 TLR4 TLR8 TMED10 TMEM11 TMEM163 TMPRSS11E TNFRSF13C TNFRSF14 TNFRSF19 TNFRSF1A TNFRSF6B TNFSF11 TNFSF13 TNS1 TNS4 TP53INP2 TPSB2 TRIM17 TRIM2 TRIM28 TTC39C TTK TUBB3 TXNRD1 TYMS UBE2C UBE2S UBE4B UHRF1 UPK1B UQCR10 USP7 VDAC1 VDAC2 VEGFD VIPR1 WDR86 WFDC2 WNT2B YARS2 YEATS2 YWHAG YWHAZ YY1AP1 ZAP70 ZBBX ZIC5 ZNF516 ZNF540 ZNF671
Column: JCMM-29-e70255-s004.xlsx-Table_S2-Unnamed_2

Paper: PMC11743404
